Paper: PMC9016969
Source: Rummagene, which extracts columns of genes from supplementary tables. Genes are given as human symbols even where the study used another organism, and not in the table's order.

Column: 13072_2022_444_MOESM4_ESM.xlsx-Table_S2-Table_S2_Number_of_CpGs_per_TF_that_are_found_close_to_UnBind_TFBSs
Caption: if these factors were associated with DNA modifications. By combining DNA methylation (from Illumina **4**)  Additional file 4: Table S1. Number of samples (patients) corresponding to RNA-seq and 450 K methylation array data from TCGA. Table S2. Number of CpGs per TF that are found close to UnBind TFBSs. Table S3. identified emQTLs (TF-to-CpG associations). Table S4. Known pioneer TFs. Table S5. Flanking accessibility associated TFs. Table S6. Percentage of CpGs linked to target genes using STITCHIT and a distance-based approach
Genes (231): TBX21, GATA1, GATA3, NFE2L1, EHF, IRF1, FOXJ2, FOSL2, NFE2, CREB1, NFKB1, MITF, POU5F1, CTCF, NFE2L2, PBX2, CREB3, BCL6, BHLHE40, MNT, E2F1, E2F7, CREM, TFAP2A, STAT5A, PROX1, RFX2, AHR, CTCFL, ESR1, PDX1, SOX11, RFX1, SOX10, TEAD2, CDX2, ELF5, GABPA, JUNB, SRF, PKNOX1, IRF9, TAL1, FOXK1, TEAD1, PBX3, REST, CREB3L1, TCF12, HNF4G, SOX9, TCF4, MEF2A, RFX5, KLF4, ATF3, RELA, SP2, SPIB, XBP1, SMAD4, CEBPB, NFYA, FOXO1, FOXA1, NFATC1, MEF2C, ELF4, HSF1, JUND, HIF1A, ELF1, RUNX1, FOS, GATA4, PAX5, NR4A1, TWIST1, FOXK2, SREBF2, FOXP2, SP4, NR5A2, NR3C1, HNF4A, TCF7L2, USF1, ZBTB7A, ONECUT1, BATF, HOXB13, ELK1, EOMES, TFAP4, ETS1, SPI1, MYB, CEBPD, SIX2, ZNF740, ZBED1, HES1, BACH1, TCF3, STAT2, SOX15, NR2C2, USF2, ZFX, MAFF, SP1, TEAD4, SOX6, GATA6, HNF1B, ZNF263, MAF, TBP, RUNX3, PRDM1, BHLHE22, FOSL1, IRF2, ZEB1, ZNF384, ELK4, ETV1, THAP1, ZNF24, NRF1, NR2F1, MEIS2, NKX3-1, KLF9, PBX1, ERG, BMAL1, TCF7, TGIF2, MEIS1, NFIC, ASCL1, NFKB2, TFDP1, RBPJ, STAT5B, SNAI2, TP63, ETV4, VDR, MYC, MAX, RXRA, ZNF143, ATF4, MYCN, HINFP, ATF7, SMAD2, SOX13, POU3F2, SOX2, DUX4, NR1H2, RARA, KLF5, IRF4, SREBF1, NR1H4, BACH2, MAFB, LHX2, MEF2B, MAFG, SMAD3, NEUROD1, STAT1, GRHL2, SIX1, TP53, KLF1, POU2F1, ETV6, ARNT, E2F4, HOXC11, ATF1, YY1, STAT3, GFI1B, MYBL2, MYOD1, KLF13, E2F6, TFAP2C, PAX6, POU4F2, NR2F6, NR2F2, TP73, ESRRA, GATA2, ARID3A, AR, ESR2, JUN, FOXA2, LEF1, NR1H3, RELB, HMBOX1, RUNX2, FLI1, CLOCK, ELF3, CEBPA, EBF1, OTX2, POU2F2, IRF3, PPARG, TBXT, ZBTB33, FOXP1, EGR1, CUX1, MXI1, CEBPG, NFYB, MAFK, HOXA9

Column: 13072_2022_444_MOESM4_ESM.xlsx-Table_S3-Table_S3_identified_emQTLs_TF-to-CpG_associations_The_emQTLs_from_pan-cancer_investigation_of_spearman_correlation_between
Genes (37): SOX2, KLF9, HNF4A, MYB, JUN, FOXA2, PBX3, STAT1, STAT3, CTCF, TFAP4, CEBPB, GRHL2, RELA, MYCN, ESR1, ZEB1, ELF3, SNAI2, ETS1, NR2F2, SPI1, TP63, MITF, IRF4, BHLHE40, FOSL2, TCF12, KLF5, FLI1, ZNF263, MYC, RUNX1, RUNX3, GATA3, ETV1, FOXA1

Column: 13072_2022_444_MOESM4_ESM.xlsx-Table_S4-Table_S4_Known_pioneer_TFs_List_of_TFs_that_are_described_in_literature_having_pioneering_properties
Genes (31): GATA3, FOXA1, GATA1, GATA6, GATA5, TFAP2C, TP53, POU5F1, OTX2, GRHL2, GATA2, KLF4, RUNX3, GATA4, FOXO1, CEBPB, FOXD3, FLI1, SOX2, GRHL1, PBX1, FOXE1, FOXM1, FOXA2, RUNX1, SOX9, ASCL1, PAX7, PBX3, MYB, TP63

Column: 13072_2022_444_MOESM4_ESM.xlsx-Table_S6-Unnamed_1
Genes (14): ETS1, FLI1, PBX3, SNAI2, FOXA2, BHLHE40, FOXA1, SOX2, RUNX1, TP63, RUNX3, GATA3, CEBPB, SPI1
